Paper: PMC6888436
Source: Rummagene, which extracts columns of genes from supplementary tables. Genes are given as human symbols even where the study used another organism, and not in the table's order.

Column: ijms-20-05617.nxml--Markers
Caption: MMP8, MMP10, and CTx-I positively correlated with PASI score, while TIMP4 was negatively correlated (**Table 3**)  Correlation analysis between osteoimmunological biomarker concentrations and duration of disease or PASI score. Correlations reaching statistical significance are given in boldpMMP1MMP2MMP3MMP7MMP8MMP9MMP10MMP12MMP13TIMP1TIMP2TIMP3TIMP4OPGRANKLPINPCTX-ICTX-IIDKK1SOSTCHI3L1
Genes (18): CHI3L1, DKK1, MMP1, MMP10, MMP12, MMP13, MMP2, MMP3, MMP7, MMP8, MMP9, SOST, TIMP1, TIMP2, TIMP3, TIMP4, TNFRSF11B, TNFSF11
